Paper: PMC10949535
Source: Rummagene, which extracts columns of genes from supplementary tables. Genes are given as human symbols even where the study used another organism, and not in the table's order.

Column: fphar-15-1355246.nxml-TABLE_1-Yeast
Genes (11): ATG14 ATG10 ULK1 BECN1 ATG3 RB1CC1 ATG7 WIPI1 ATG13 ATG5 ATG12
